Source: Rummagene, which extracts columns of genes from supplementary tables. Genes are given as human symbols even where the study used another organism, and not in the table's order.

Genes (14): MUC2, MUC5AC, MYCBP2, GRID2, BMPR1B, SMARCAD1, TBL1X, UNC5C, FBXL3, HIBADH, DIAPH3, FAM227B, HPGDS, PDLIM5
Column: ADVS-12-e06492-s002.xlsx-Table_S5-Unnamed_2

Paper: PMC12499457
